Paper: PMC10615143 (part 6 of 6)
Gene lists read by software from the paper's tables and supplementary files (Rummagene). Names were converted to human gene symbols, whatever the organism studied; row order is not kept.

Column: iovs-64-13-40_s002.xlsx-RPE-gene
Caption: (Fig. 3F). CSIDE then provides differential expression results split for each individual cell type (**Supplementary File S1**)  Supplement 2
Genes (1159): AAMP, ABCC5, ABCD3, ABHD2, ABI1, ABR, ACADVL, ACAT1, ACAT2, ACO2, ACOX1, ACP1, ACTR10, ADH5, ADIPOR1, ADIPOR2, ADNP, ADRM1, AGAP3, AGPAT1, AHCYL1, AHCYL2, AHSA1, AK1, AK6, AKIRIN1, AKIRIN2, AKR1A1, AKR7A2, AKT2, AKTIP, ALDH2, ALDOA, ALKBH5, ALKBH7, AMFR, ANAPC11, ANAPC13, ANAPC16, ANKH, ANKRD11, ANKRD17, ANKRD9, ANP32E, ANXA7, AP1B1, AP1S2, AP2M1, AP3S2, APEX1, APH1A, APLP1, APLP2, APOO, APP, ARF1, ARF4, ARF5, ARFGAP2, ARFIP2, ARHGAP1, ARHGEF7, ARID1A, ARIH1, ARIH2, ARL4D, ARL6IP1, ARL8A, ARMCX3, ARPC1A, ASB13, ATF4, ATG12, ATG13, ATG3, ATMIN, ATOX1, ATP1A1, ATP2A2, ATP2C1, ATP5F1A, ATP5F1B, ATP5MC2, ATP5ME, ATP5MF, ATP5MG, ATP5MJ, ATP5PB, ATP5PD, ATP5PO, ATP6V0B, ATP6V0D1, ATP6V0E1, ATP6V0E2, ATP6V1A, ATP6V1E1, ATP6V1G1, ATPAF1, ATRAID, ATXN10, AZIN1, B3GAT3, B4GALT1, BABAM1, BAG6, BAMBI, BANF1, BAZ2A, BBLN, BCAP31, BCAR1, BCKDHA, BCL2L1, BCL6, BCL7B, BDH2, BECN1, BEST1, BEX2, BEX3, BHLHE40, BLCAP, BMI1, BMP4, BRD2, BRI3, BRK1, BSCL2, BSG, BTF3L4, BUD23, BUD31, C14orf119, C18orf32, C1QBP, C6orf62, C9orf78, CA14, CACYBP, CALCOCO2, CALU, CANX, CAPNS1, CAPRIN1, CCDC47, CCNL1, CCNL2, CCPG1, CCS, CCT2, CCT4, CCT6A, CCZ1, CD164, CD2BP2, CD63, CDC16, CDK16, CDK2AP1, CDK5RAP3, CDKN1B, CDKN1C, CDO1, CERS2, CERS4, CETN2, CHCHD10, CHCHD5, CHD4, CHID1, CHKB, CHLSN, CHMP2A, CHMP5, CHN1, CHP1, CHRNA3, CHTOP, CIB1, CIRBP, CITED4, CIZ1, CLIC6, CLIP4, CLK1, CLPP, CLPTM1, CLTA, CMC2, CMPK1, CNBP, CNDP2, CNIH1, CNN2, CNOT1, CNPY2, COA3, COA5, COL8A1, COMMD6, COMMD7, COPA, COPB1, COPB2, COPE, COPG1, COPRS, COPS7A, COPS8, COPS9, COPZ1, COQ10B, COTL1, COX14, COX16, COX20, COX4I1, COX6B1, COX6C, COX7C, COX8A, CPEB4, CREBL2, CRK, CRY2, CRYAB, CS, CSDE1, CSE1L, CSNK1E, CSNK1G2, CSNK2B, CSPG5, CST3, CSTB, CTBP1, CTBP2, CTDNEP1, CTNNAL1, CTSA, CTSD, CTSF, CTSK, CUL3, CUTA, CXCL14, CYB5B, CYB5R1, CYCS, CYP27A1, CYP51A1, CYSTM1, DAP, DAZAP1, DAZAP2, DCAF11, DCTN6, DCXR, DDIT3, DEXI, DGCR2, DGCR6L, DHCR7, DHRS3, DHX30, DLGAP4, DMAC1, DNAJA2, DNAJB1, DNAJB2, DNAJB6, DNAJB9, DNAJC10, DNAJC4, DNAJC7, DNPH1, DPM2, DPP7, DPY30, DRG1, DTD1, DUSP1, DUSP6, DUT, DYNLL2, EBP, ECH1, ECHDC2, ECHS1, ECSIT, EDF1, EEF2, EFEMP2, EFR3B, EID1, EIF1AX, EIF2A, EIF2AK1, EIF2B5, EIF3E, EIF3F, EIF3H, EIF3K, EIF4A2, EIF4B, EIF4EBP2, EIF4G1, EIF4G2, EIF4H, EIF5, EIF6, ELAVL1, ELN, ELOB, ELOVL5, EMC10, EMC2, EMC3, EMC4, EMC7, EMD, ENPP2, ENSA, ENY2, EPHX1, ERCC1, ERG28, ERGIC3, ERH, ERI3, ERP29, ETFA, ETFB, ETNK1, EXOSC6, EZR, F3, FAAP20, FADS1, FADS2, FAM107A, FAM120A, FAM234A, FASN, FBH1, FBXL5, FBXO11, FBXO21, FBXO7, FDFT1, FDPS, FDX1, FH, FIS1, FKBP4, FLOT2, FLYWCH1, FMC1, FOXO3, FRZB, FUBP1, FUNDC2, FXR1, FXR2, G3BP2, G6PC3, GAA, GABARAP, GAK, GALNT1, GALNT11, GAMT, GANAB, GAP43, GBE1, GCSH, GDF11, GDI2, GEM, GGA2, GGNBP2, GLUD1, GLYR1, GNG10, GNG11, GNPAT, GNPTG, GNS, GOLGA2, GOLGA8A, GOLM1, GOLM2, GOT2, GPAA1, GPBP1, GPR143, GPS1, GPSM1, GPX4, GRHPR, GSK3A, GSPT1, GSTK1, GSTP1, GTF2F1, GTF3A, GTPBP1, GYG1, H2AC25, H3-3B, HACD3, HACL2, HADHA, HADHB, HARS1, HAX1, HDDC2, HDLBP, HERPUD1, HES1, HEXA, HIBADH, HIGD2A, HMGCR, HMGCS1, HMGN2, HNRNPA0, HNRNPA1, HNRNPA2B1, HNRNPC, HNRNPD, HNRNPDL, HNRNPH2, HNRNPH3, HNRNPK, HNRNPL, HNRNPU, HNRNPUL2, HPCAL1, HSBP1, HSD17B14, HSD17B4, HSP90AA1, HSP90B1, HSPA1A, HSPA1B, HSPA5, HSPA8, HSPA9, HSPB1, HSPB8, HSPD1, HSPE1, HSPH1, IDI1, IER3IP1, IFI27L1, ILF2, IMMP1L, IMP3, INPP5K, INSIG1, INSR, IPO13, IPO5, IPO7, IPO9, IRF2BPL, IRF3, ISCU, IST1, ITGAV, ITGB8, ITM2B, ITM2C, ITPK1, JAGN1, JKAMP, JMJD8, KARS1, KCNJ13, KCTD10, KCTD2, KDELR1, KDM3B, KEAP1, KHDRBS1, KIAA1191, KIF22, KIF5B, KPNB1, KRT18, KRTCAP2, LAMTOR1, LAMTOR2, LAMTOR3, LAMTOR4, LAMTOR5, LARP1, LCMT1, LDHB, LDLR, LETMD1, LGALS3BP, LGMN, LMAN1, LMBRD1, LOC102724023, LONP1, LRAT, LRP8, LRPAP1, LRRC47, LRRC8A, LSM2, LSM4, LSR, LTAP1, LUC7L2, MAGED1, MAGEH1, MALSU1, MAN2C1, MANBAL, MAP2K1, MAP2K3, MAP7D1, MAPK1IP1L, MAPKAPK2, MARCHF6, MARK3, MAZ, MBD3, MCL1, MCRIP2, MDH2, MEA1, MED29, METRN, METTL9, MFAP3L, MGAT1, MIEN1, MKNK2, MLF2, MLST8, MMAB, MMADHC, MMP24OS, MORF4L1, MORF4L2, MPC1, MRFAP1, MRPL10, MRPL12, MRPL13, MRPL18, MRPL2, MRPL20, MRPL21, MRPL22, MRPL23, MRPL27, MRPL28, MRPL41, MRPL43, MRPL52, MRPL55, MRPL57, MRPS11, MRPS15, MRPS18C, MRPS21, MRPS28, MRPS33, MRPS6, MSMO1, MT-ATP6, MT-CO1, MT-CO2, MT-CO3, MT-CYB, MT-ND1, MT-ND2, MT-ND3, MT-ND4, MT-ND4L, MT1E, MT1F, MT1G, MTCH1, MTCH2, MTDH, MTFP1, MTFR1L, MVD, MYL6B, MYO1C, NAA20, NAA38, NACA, NAP1L1, NAP1L4, NARF, NAXE, NCBP2, NCOR2, NCSTN, NDUFA1, NDUFA10, NDUFA11, NDUFA13, NDUFA3, NDUFA6, NDUFA7, NDUFAF3, NDUFAF4, NDUFAF8, NDUFB1, NDUFB11, NDUFB2, NDUFB5, NDUFB7, NDUFC2, NDUFS3, NDUFS4, NDUFS5, NDUFS6, NDUFS7, NDUFS8, NDUFV2, NELL2, NEU1, NFE2L1, NFU1, NGRN, NHERF1, NICOL1, NIPSNAP2, NISCH, NLK, NME2, NME4, NOAZFP, NOMO1, NONO, NOTCH2, NPC2, NPLOC4, NPM1, NR1D2, NR4A1, NRBP1, NSFL1C, NSMCE1, NTPCR, NUDT14, OAT, OCIAD1, OGDH, OGDHL, OGFR, OPCML, OS9, OSBPL1A, OSTM1, OTUD5, OTX2, OXA1L, P4HB, P4HTM, PABPC4, PABPN1, PAIP1, PAQR4, PARM1, PARP6, PBXIP1, PCBP1, PCBP2, PCNA, PDHB, PDIA3, PDK2, PDLIM5, PDPN, PDXDC1, PDZD11, PER1, PET100, PFDN6, PFKL, PGD, PGRMC2, PHB1, PHF10, PHYH, PI4K2A, PI4KB, PIGS, PIGT, PIP4P1, PIP4P2, PIP5K1C, PITPNA, PLA2G5, PLAC9, PLXNB2, PMVK, PNRC2, POGZ, POLDIP2, POLR2A, POLR2E, POLR2F, POLR2G, POLR2L, POMGNT1, PPA2, PPDPF, PPIA, PPIE, PPM1B, PPP1R11, PPP1R12B, PPP2CA, PPP4C, PPP4R3B, PPP5C, PPP6C, PQBP1, PRAF2, PRDX1, PRDX3, PRKAR1A, PRKCSH, PRNP, PRPF19, PRPF31, PRPF8, PRPS1, PRRC2A, PSAP, PSENEN, PSMA1, PSMA2, PSMA3, PSMA4, PSMA5, PSMA6, PSMB1, PSMB2, PSMB4, PSMB5, PSMB7, PSMC1, PSMC2, PSMC6, PSMD1, PSMD11, PSMD3, PSMF1, PSMG2, PTBP1, PTGDS, PTGES3, PTMA, PTOV1, PTP4A2, PTPMT1, PTPN13, PTPRN2, PTS, PUF60, QRICH1, RAB11B, RAB1A, RAB1B, RAB21, RAB3IP, RAB5A, RAB5B, RAB6A, RAB7A, RABGEF1, RABGGTB, RAD23A, RAD23B, RAF1, RAN, RANBP2, RBBP7, RBM23, RBM4, RBM42, RBM5, RBMX, RBP1, RBX1, RCOR3, RDH10, RDH11, RDH5, REPIN1, RER1, RETREG3, RGR, RGS2, RHBDD2, RHOBTB3, RIC8A, RLBP1, RNASE1, RNF10, RNF11, RNF114, RNF13, RNF146, RNF181, RNF5, ROMO1, RPA3, RPAIN, RPE65, RPL4, RPN1, RPN2, RPP21, RPS17, RPS9, RRH, RSRP1, RTCB, RTRAF, RUSC2, RUVBL2, RXRB, SAE1, SAFB2, SAP30BP, SAR1A, SAT2, SC5D, SCAND1, SCAP, SCD, SCP2, SCYL1, SDC2, SDC4, SDCBP, SDF4, SDHB, SDHC, SEC11A, SEC14L2, SEC16A, SEC23A, SEC31A, SEC61B, SEC61G, SEC63, SELENOH, SELENOK, SELENOW, SEM1, SENP6, SERF2, SERINC1, SERPINF1, SERPINH1, SESN3, SET, SF1, SF3A1, SF3B1, SF3B5, SF3B6, SFRP1, SFRP5, SGK1, SGSM3, SGTA, SH2B1, SHISA4, SHISA5, SIGIRR, SIRT2, SIX3, SKP1, SLC16A1, SLC16A14, SLC16A3, SLC16A8, SLC1A4, SLC20A1, SLC22A8, SLC25A11, SLC25A23, SLC25A25, SLC25A29, SLC25A3, SLC25A33, SLC25A39, SLC25A4, SLC25A5, SLC2A1, SLC38A10, SLC39A12, SLC39A14, SLC39A6, SLC39A7, SLC3A2, SLC4A2, SLC4A5, SLC6A13, SLC6A20, SLC7A5, SLC7A8, SMARCA2, SMIM14, SMIM19, SMIM26, SMPD1, SND1, SNRPD2, SNRPD3, SNRPE, SNRPF, SNX17, SNX5, SOD1, SORT1, SPAG7, SPAG9, SPG21, SPINT2, SPTBN2, SQLE, SQSTM1, SRA1, SREBF1, SREBF2, SRM, SRP68, SRSF2, SRSF3, SRSF5, SRSF6, SRSF9, SSBP4, SSNA1, SSR1, SSU72, ST13, ST3GAL5, ST6GALNAC6, STARD7, STAT2, STAU1, STIP1, STK11, STK24, STK25, STMP1, STRA6, STRIP2, STT3B, STX8, SUB1, SUCLG1, SULF1, SUMO3, SUPT4H1, SUPT5H, SUPT6H, SURF1, SURF4, SYF2, SZRD1, TAF10, TAF9, TALDO1, TARDBP, TAX1BP1, TBCA, TCEAL8, TCEAL9, TCP1, TESK1, TEX2, TFE3, TFPI2, TFRC, TIAL1, TIMM10, TIMM13, TIMM17A, TIMM8B, TIMP3, TKT, TM2D1, TM9SF2, TM9SF3, TMA7, TMBIM4, TMBIM6, TMCC2, TMED10, TMED2, TMED7, TMEM120A, TMEM126B, TMEM132A, TMEM147, TMEM14A, TMEM14C, TMEM160, TMEM183A, TMEM184B, TMEM205, TMEM208, TMEM219, TMEM222, TMEM230, TMEM245, TMEM248, TMEM256, TMEM259, TMEM33, TMEM50A, TMEM50B, TMEM59, TMEM63B, TMEM9, TMEM98, TMEM9B, TNFRSF14, TNPO2, TOB1, TOB2, TOLLIP, TOMM20, TOMM22, TOMM5, TOMM7, TOR1AIP2, TP53INP2, TPGS2, TPP1, TRA2B, TRAP1, TRAPPC2L, TRAPPC3, TRAPPC5, TRIM28, TRIP6, TRIR, TRMT112, TRPM1, TRPM3, TSC22D3, TSC22D4, TSG101, TSKU, TSPAN10, TSPAN13, TSPYL1, TSPYL2, TTC19, TUBA1C, TUFM, TXNDC17, TXNL4A, TXNRD1, TYRP1, TZMP1, UBA1, UBAP1, UBAP2L, UBB, UBC, UBE2D2, UBE2D3, UBE2E1, UBE2G1, UBE2H, UBE2J2, UBE2L3, UBE2M, UBE2Q1, UBE2Z, UBL5, UBXN1, UBXN6, UFC1, UNC50, UPF1, UPK3BL1, UQCC5, UQCR11, UQCRB, UQCRFS1, UQCRQ, UROD, USF2, USO1, USP33, USP9X, VAMP3, VASN, VAT1L, VCP, VEGFB, VGLL4, VKORC1, VPS26B, VPS28, VPS39, VTI1B, WAC, WBP11, WBP2, WDR13, WDR33, WDR6, WDR82, WFDC1, WFS1, WIPI2, WSB2, XBP1, XPO1, XRCC6, YAP1, YIF1A, YIF1B, YIPF3, YME1L1, YPEL5, YTHDF2, YWHAE, YY1, YY1AP1, ZBTB38, ZBTB4, ZBTB7A, ZFAND3, ZFAND5, ZFR, ZFYVE27, ZMYM2, ZNF358, ZNF428, ZNF664, ZNF706, ZNHIT1, ZRANB1, ZYX

Column: iovs-64-13-40_s002.xlsx-Schwann-gene
Caption: (Fig. 3F). CSIDE then provides differential expression results split for each individual cell type (**Supplementary File S1**)  Supplement 2
Genes (1100): AAMP, ABCA8, ABCF2, ABHD12, ABHD17A, ACADVL, ACAT1, ACOT13, ACTB, ACTG1, ACTR10, ACYP1, ADARB1, ADD3, ADI1, ADNP, ADRM1, AGPAT1, AHCYL1, AHNAK, AHR, AHSA1, AIP, AK1, AK3, AKAP8L, AKIRIN1, AKIRIN2, AKR1A1, AKT1, ALDOA, ALKBH5, AMD1, AMFR, ANAPC16, ANAPC5, ANGPTL7, ANKRD10, ANKRD11, ANKRD40, ANXA1, ANXA11, ANXA2, ANXA5, ANXA7, AP1M1, AP1S2, APBB1, APH1A, ARCN1, ARF1, ARFGAP2, ARFRP1, ARHGAP23, ARHGDIA, ARHGEF12, ARID1A, ARIH2, ARL2, ARL2BP, ARL6IP4, ARPC1A, ARPP19, ARRDC2, ATF4, ATG12, ATG13, ATG4B, ATN1, ATP13A3, ATP1A1, ATP6AP2, ATP6V0E1, AUP1, AXL, AZI2, AZIN1, B2M, BABAM1, BAG6, BANF1, BAP1, BAZ2A, BCAS2, BCKDHA, BCL7B, BCL7C, BCLAF1, BECN1, BLOC1S2, BMI1, BOD1, BORCS7, BPNT2, BRD2, BRD4, BRK1, BTBD6, BTF3, BTF3L4, BTG1, BUD23, BUD31, C11orf58, C12orf57, C14orf119, C19orf53, C1QBP, C1QL1, C22orf39, C6orf62, C9orf78, CADM3, CALM2, CALU, CAMLG, CAP1, CAPN2, CAPNS1, CASC3, CAST, CAVIN1, CBR1, CBX7, CCDC12, CCDC124, CCDC47, CCND3, CCNDBP1, CCNL2, CCT2, CCT4, CCT7, CCT8, CD47, CD59, CD63, CD74, CD81, CD9, CD99, CDC123, CDC42SE1, CDIPT, CDK2AP1, CDK5RAP3, CDKN1A, CDKN1C, CDV3, CEBPB, CEBPD, CENPX, CERS2, CFL1, CGGBP1, CHD2, CHD4, CHKB, CHLSN, CHMP3, CHMP4B, CHMP5, CHP1, CHPT1, CHTOP, CHURC1, CIC, CIRBP, CITED2, CLDND1, CLIC4, CLPTM1, CLTA, CMC2, CNBP, CNN3, CNOT1, CNP, CNPPD1, CNPY2, COL16A1, COL18A1, COL4A2, COL6A1, COMMD3, COMMD4, COMMD6, COMT, COPA, COPE, COPS2, COPS8, COPS9, COQ10B, COTL1, CPNE1, CRK, CRYAB, CSDE1, CSF1, CSKMT, CSNK1A1, CSNK1D, CSNK1E, CSNK2B, CSRP1, CTBP1, CTDNEP1, CTDSP1, CTDSP2, CTNNA1, CTNNAL1, CTNND1, CTSA, CTSF, CTTN, CUL3, CYB5B, CYBRD1, CYC1, CYP27A1, DAD1, DAG1, DAP, DAZAP1, DAZAP2, DBI, DCAF11, DCTN6, DCXR, DDIT4, DDX39B, DDX3X, DDX5, DDX6, DEGS1, DGCR6L, DHX15, DHX9, DLGAP4, DNAJA1, DNAJB1, DNAJB2, DNAJB6, DNAJB9, DNAJC19, DNM2, DNPH1, DPM3, DPP7, DPY30, DPYSL2, DRAP1, DTD1, DUSP1, DUT, DYNC1I2, DYNLL1, DYNLRB1, DYRK1A, EAPP, EBNA1BP2, ECE1, ECH1, EEF1D, EEF2, EGLN2, EGR1, EID1, EIF1, EIF1AX, EIF1B, EIF2A, EIF2S2, EIF2S3, EIF3D, EIF3F, EIF3G, EIF3I, EIF3M, EIF4A1, EIF4A2, EIF4A3, EIF4G1, EIF4G2, EIF4H, EIF5A, EIF6, ELAVL1, ELOC, EMC3, EMC4, EMC7, EMD, EMP1, ENOPH1, ENSA, ENY2, EPS15, ERGIC3, ERI3, ESD, ESYT2, ETF1, EWSR1, FAAP20, FAM168A, FAM177A1, FAM20C, FAM234A, FAM32A, FAM3C, FASTK, FBH1, FBXL3, FBXO11, FBXO3, FDX1, FEZ1, FH, FKBP5, FKBP8, FLII, FLOT1, FLOT2, FLYWCH1, FMC1, FNDC3A, FNTA, FOS, FOXO3, FSTL3, FUNDC2, FURIN, FXR1, FXYD1, FYN, FYTTD1, G3BP1, G3BP2, GAA, GABARAP, GADD45B, GADD45GIP1, GBE1, GDI2, GGNBP2, GIPC1, GIT1, GLG1, GLS, GLUD1, GNA11, GNB2, GNG10, GNL1, GNPAT, GNPTG, GOLGA7, GOLPH3, GPAA1, GPC1, GPM6B, GPR108, GPS1, GPS2, GPX3, GRAMD1A, GRHPR, GSK3A, GSPT1, GSTK1, GSTM3, H1-0, H1-10, H2AZ1, H2AZ2, H3-3B, HABP4, HADHB, HDAC2, HDAC5, HDGF, HEXB, HGS, HIPK3, HLA-B, HM13, HMGB1, HMGB2, HMGN2, HNRNPA0, HNRNPA1, HNRNPA2B1, HNRNPAB, HNRNPC, HNRNPD, HNRNPDL, HNRNPF, HNRNPH1, HNRNPH2, HNRNPH3, HNRNPK, HNRNPL, HNRNPM, HNRNPR, HNRNPU, HNRNPUL1, HSD17B4, HSP90AA1, HSP90AB1, HSPA12A, HSPA13, HSPA1A, HSPA1B, HSPA5, HSPA8, HSPA9, IAH1, ID1, ID3, IER2, IER3, IFI16, IFI6, IFITM3, IFT57, ILF2, ILK, IMP3, IMPDH2, INPP5A, INPP5F, INTS10, INTS11, IP6K1, IP6K2, IPO5, IRF2BP2, IRF2BPL, IRF3, ISCU, ISLR, IST1, ITGB1BP1, ITPK1, JAGN1, JTB, JUN, JUNB, JUND, KDELR2, KDM3B, KEAP1, KGD4, KHDRBS1, KIAA1191, KIDINS220, KIF5B, KLF9, KLHDC3, KPNB1, KRT10, KRTCAP2, KXD1, L1CAM, LAMP1, LAMP2, LAMTOR1, LAMTOR4, LAPTM4A, LARP6, LASP1, LEPROT, LGALS1, LGALS3, LGALS3BP, LMAN1, LMAN2, LMBRD1, LMNA, LMO4, LRP10, LRPAP1, LRRC41, LRRC47, LRRC75A, LRRC8A, LSM2, LSM3, LTAP1, LTBP3, LTBP4, LUC7L, LUC7L2, LY6E, M6PR, MAF1, MAGED2, MAGOH, MAN2A2, MAN2C1, MANBAL, MAP1LC3B, MAP2K3, MAP3K11, MAP7D1, MAPK1, MAPK1IP1L, MAPK3, MAPK8IP1, MARCHF2, MARCHF6, MARCKS, MARCKSL1, MARK3, MBD2, MCL1, MCRIP1, MDH2, MDK, MEAF6, MED15, MED29, METTL26, MIDN, MKLN1, MKNK2, MLF2, MLLT1, MMADHC, MMP24OS, MOB2, MOCS2, MORF4L1, MORF4L2, MPC1, MRFAP1, MRPL18, MRPL20, MRPL21, MRPL22, MRPL24, MRPL27, MRPL28, MRPL33, MRPL38, MRPL4, MRPL51, MRPL52, MRPS18B, MRPS18C, MRPS24, MRPS6, MSL1, MT-ND2, MT1E, MT3, MTCH1, MTDH, MVP, MXRA8, MYDGF, NAP1L1, NAPA, NARF, NBR1, NCAM1, NCOA4, NCOR1, NCOR2, NDEL1, NDRG1, NDRG2, NDUFA13, NDUFAF3, NDUFC2, NDUFV2, NECTIN2, NEDD8, NEGR1, NELFE, NEU1, NFE2L2, NFIC, NLGN2, NNMT, NOLC1, NONO, NOSIP, NR1H2, NR4A1, NRDC, NRXN3, NT5C, NUBP2, NUCB1, NUCKS1, NUCLEOLIN, NUDT21, NUDT4, NUFIP2, NUMA1, NUPR1, NUTF2, OAT, OCIAD1, OGFR, OGFRL1, OS9, P4HB, PABPC1, PABPC4, PAIP1, PAXX, PCBP1, PCBP2, PCDH9, PCNA, PCNP, PDCD5, PDCD6, PDCD6IP, PEF1, PEPD, PEX19, PFDN1, PFDN2, PFDN4, PFKFB3, PGRMC1, PGRMC2, PHB1, PHB2, PHC1, PHC2, PHF1, PHF20, PHLDA1, PHLDA3, PHLDB1, PI4KB, PIGT, PIK3R1, PIN4, PIP4P2, PITHD1, PITRM1, PKIG, PKN1, PLAT, PLCD3, PLEC, PLS3, PMM1, PNPLA2, PNRC2, POGZ, POLD4, POLDIP2, POLR1D, POLR2A, POLR2C, POLR2E, POLR2F, POLR2L, PPDPF, PPIA, PPIE, PPM1K, PPP1R2, PPP2CA, PPP2CB, PPP4C, PPT1, PRAF2, PRDX1, PRDX4, PRKRA, PRMT2, PRNP, PRPF31, PRPF6, PRRC2A, PSAP, PSMA1, PSMA3, PSMA6, PSMA7, PSMB1, PSMB2, PSMB3, PSMB4, PSMB6, PSMC1, PSMC2, PSMC3, PSMC4, PSMC6, PSMD11, PSMD13, PSMD3, PSMD6, PSMD8, PSMF1, PTBP1, PTEN, PTGES3, PTK2, PTMA, PTPRA, PTS, PTTG1IP, PUF60, PUM1, PYCR2, PYURF, QKI, QSOX1, RAB10, RAB11B, RAB1A, RAB1B, RAB21, RAB34, RAB5A, RAB6A, RAC1, RAD23A, RAD23B, RAF1, RALY, RANBP1, RAP1A, RARA, RASD1, RBBP6, RBBP7, RBM10, RBM17, RBM23, RBM25, RBM3, RBM42, RBM8A, RBMX, RBPJ, RBX1, RDX, RELA, REPIN1, RER1, RGCC, RGS11, RGS3, RHOA, RHOB, RHOC, RHOQ, RIC8A, RING1, RNF10, RNF114, RNF126, RNF13, RNF130, RNF146, RNF5, RNF7, RNH1, RNPS1, ROMO1, RPA1, RPL22L1, RPL7, RPN1, RPN2, RPP21, RPS27L, RPS5, RPSA, RSL24D1, RSRC2, RSRP1, RTF2, RTL8A, RTRAF, RUVBL2, RXRB, S100A10, S100A13, S100A6, S100B, SAFB, SAFB2, SAMHD1, SAP18, SAP30BP, SARNP, SAT1, SAT2, SBDS, SCAF11, SCARB2, SCCPDH, SCP2, SCYL1, SDC2, SDC4, SDF4, SDHB, SDHC, SDHD, SEC11A, SEC31A, SEC61B, SEC61G, SEC63, SELENOF, SELENOM, SELENOP, SELENOT, SENP6, SERBP1, SERINC1, SERPINA3, SERPINB6, SERPINE2, SESN3, SET, SF1, SF3A1, SF3B1, SF3B2, SF3B3, SFPQ, SGCB, SGK1, SGSM3, SGTA, SH3BGRL, SH3GL1, SHISA4, SIGIRR, SIRT2, SIVA1, SKP1, SLC22A17, SLC25A25, SLC25A28, SLC25A3, SLC25A33, SLC25A5, SLC38A10, SLC38A2, SLC39A6, SLC44A2, SLU7, SMARCA5, SMIM19, SMIM7, SMPD4, SNCA, SND1, SNF8, SNRNP70, SNRPA1, SNRPB, SNX1, SNX17, SNX3, SNX5, SOCS3, SOD1, SON, SORBS2, SORBS3, SORT1, SOX10, SPAG9, SPARC, SPCS2, SPG7, SPSB3, SQSTM1, SRA1, SREBF1, SRI, SRM, SRP68, SRP72, SRPRA, SRRM1, SRRM2, SRSF11, SRSF2, SRSF3, SRSF4, SRSF5, SRSF7, SRSF9, SS18, SSBP1, SSBP3, SSBP4, SSR1, SSR3, STAT1, STAU1, STIP1, STK11, STK25, STMN1, STOML2, STUB1, STX12, STX16, STX5, STX7, STX8, SUB1, SUGT1, SUMO2, SUMO3, SUN2, SUPT4H1, SURF1, SURF4, SYBU, SYNCRIP, SYNM, SYPL1, TADA3, TAF7, TAGLN2, TALDO1, TAMALIN, TAPBP, TARDBP, TBCB, TCEAL4, TCP1, TFE3, TFG, TFRC, THRA, TIAL1, TIMM10, TIMM13, TIMMDC1, TIMP2, TKT, TM2D1, TM2D3, TM9SF2, TMBIM1, TMBIM4, TMBIM6, TMED10, TMED2, TMED7, TMED9, TMEM109, TMEM120A, TMEM165, TMEM176A, TMEM176B, TMEM183A, TMEM219, TMEM222, TMEM245, TMEM248, TMEM259, TMEM50A, TMEM50B, TMEM59, TMEM9, TMEM9B, TMOD2, TMSB10, TMT1A, TMX2, TMX4, TNFRSF12A, TNFRSF1A, TNIP1, TNKS2, TOB1, TOB2, TOLLIP, TOMM20, TOMM22, TOMM5, TOP1, TP53INP2, TPD52L2, TRA2B, TRAM1, TRAPPC12, TRAPPC2L, TRAPPC3, TRAPPC5, TRIM28, TRIM8, TRIR, TRMT112, TRPC4AP, TSC22D3, TSG101, TSPYL1, TSPYL2, TUBA1A, TUBB3, TUBB4B, TUFM, TXN, TXNDC15, UBA1, UBALD2, UBAP1, UBAP2L, UBB, UBC, UBE2A, UBE2B, UBE2D2, UBE2D3, UBE2E1, UBE2H, UBE2J2, UBE2L3, UBE2N, UBE2Q1, UBE2R2, UBE2S, UBQLN2, UBR5, UBXN1, UFC1, UFM1, UNC50, USF2, USP47, USP7, USP9X, VAMP3, VAPA, VAT1, VCL, VCP, VEZF1, VGLL4, VIM, VKORC1, VMA22, VPS26A, VPS28, VPS4A, VPS51, VWA1, WAC, WARS1, WASL, WBP11, WDR1, WDR13, WDR33, WDR45, WDR82, WDR83OS, WIPI2, WNK1, WSB1, WSB2, WTAP, XBP1, XRCC5, YAP1, YIF1A, YIF1B, YIPF4, YTHDC1, YWHAE, YWHAZ, YY1, YY1AP1, ZBTB4, ZBTB7A, ZFAND3, ZFAND5, ZFAND6, ZFP36, ZFP36L1, ZFP36L2, ZFR, ZMAT2, ZMYND11, ZNF358, ZNF428, ZSCAN18
